Paper: PMC6872544
Source: Rummagene, which extracts columns of genes from supplementary tables. Genes are given as human symbols even where the study used another organism, and not in the table's order.

Column: Table_1.XLSX-Tumor_tissue_vs_Normal_tissue-Supplementary_table1_295_reliable_DEGs_identified_based_on_the_intersection_between_GEO_and_TCGA_results
Caption: genes were identified based on the intersection between GEO and TCGA results (Figure 2B, **Supplementary Table 1**)  Click here for additional data file
Genes (295): ABCC3, ABR, ADH1B, ADM, ADORA1, AGPAT4, AGR2, AHNAK2, AKAP12, ALDH1A3, ALOX15B, AMIGO2, ANO5, AOX1, APOC1, APOE, ARHGAP24, ART4, ATP2C2, BEX1, BHLHE40, BID, BMP8A, C1orf116, C8orf88, CAMK2N1, CCDC146, CCL21, CCND1, CD55, CDC42EP3, CDH16, CDH2, CDH3, CDKN1A, CFD, CFI, CHI3L1, CHRDL1, CHST2, CITED1, CITED2, CLDN1, CLDN10, CLDN16, COL23A1, COL8A2, COL9A3, COMP, CORO2A, CRABP1, CSGALNACT1, CST6, CTH, CTSC, CTSH, CWH43, CYP1B1, DCN, DDB2, DDX25, DEPTOR, DGKI, DIO1, DIRAS2, DIRAS3, DLG2, DPP4, DPP6, DPT, DRAM1, DTX4, DUSP4, DUSP5, DUSP6, ECM1, EFEMP1, ELMO1, ENC1, ENTPD1, EPHB1, EPS8, ETV4, ETV5, FABP4, FAM20A, FAXC, FBXO15, FCGBP, FIBIN, FMOD, FN1, FRMD3, FXYD6, GABBR2, GABRB2, GALNT7, GDF10, GGCT, GHR, GJB3, GLT1D1, GLT8D2, GNA14, GOLT1A, GPC3, GPM6A, GSTM3, HEY2, HGD, HPN, ICAM1, ID4, IFT70A, IFTAP, IGFBPL1, IGSF1, IL1RAP, IMPA2, INHBB, IP6K3, IPCEF1, ITGA2, ITGA3, ITPR1, KCNIP4, KCNJ2, KCNN4, KDELR3, KIT, KIZ, KLHDC8A, KRT19, LAMB3, LGALS3, LIFR, LINGO2, LIPH, LMO3, LMOD1, LPAR5, LPL, LRP1B, LRP4, LRRK2, LRRN4CL, LYVE1, MAMLD1, MDK, MET, MFAP2, MFAP4, MFGE8, MLF1, MMRN1, MPPED2, MPZL2, MRC2, MT1M, MTARC2, MVP, MXRA8, MYEF2, MYOC, NAB2, NELL2, NFE2L3, NICOL1, NOD1, NOL4, NPC2, NRCAM, NUPR1, OCA2, OGDHL, OGN, OMD, PAPSS2, PBX4, PCOLCE2, PDE5A, PDZK1IP1, PKHD1L1, PKNOX2, PLA2G7, PLA2R1, PLAG1, PLAU, PLAUR, PLP2, PLSCR4, PLXNC1, PPARGC1A, PRKCQ, PRKX, PROS1, PRR15, PRR15L, PRSS23, PRTG, PSD3, PTP4A3, PWWP3B, QPCT, RAB27A, RAP1GAP, RASSF9, RELN, RGS16, RGS8, RILPL1, RIOX2, RNF150, RPS6KA5, RXRG, RYR1, RYR2, S100A11, SCARA5, SCEL, SCG5, SCN1B, SDC4, SEMA3D, SERPINA1, SERTM1, SFN, SFTPB, SHROOM4, SIPA1L2, SLC16A2, SLC24A3, SLC25A15, SLC25A33, SLC27A6, SLC34A2, SLC35F2, SLC4A4, SLIT1, SLITRK5, SLPI, SMAD9, SOD3, SOX4, SPINT1, SPOCK1, SPX, ST3GAL5, STING1, STK32A, STXBP5L, SYNDIG1, SYNM, SYTL1, SYTL5, TBC1D2, TBC1D4, TCEAL2, TCF7L1, TCIM, TENM1, TESC, TFCP2L1, TFF3, TFPI, TGFBR3, TIAM1, TIMP1, TLE1, TMC6, TMEM100, TMEM171, TMPRSS4, TMT1B, TNFRSF11B, TNFRSF12A, TNFRSF21, TNIK, TPD52L1, TPO, TREM1, TSPAN5, TUSC3, ULBP2, UPP1, WASF3, WDR72, WFS1, WSCD2, XPR1, ZCCHC12, ZFPM2, ZMAT3, ZMAT4, ZNF536
